Paper: PMC10806268 (part 156 of 167)
Source: Rummagene, which extracts columns of genes from supplementary tables. Genes are given as human symbols even where the study used another organism, and not in the table's order.

Column: mmc5.xlsx-h_all_v2022_1_Hs_symbols-Unnamed_1171
Genes (102): ACSS2, AGAP9, ALG12, ATG13, BAALC, BACH1, BMPR1A, BTK, CAV1, CCAR2, CCDC77, CCNA2, CD47, CDC23, CPNE1, CREB3L2, DDX43, EBAG9, EIF4A3, FNIP2, FOXH1, FOXP3, FZD7, GRHL3, HACE1, HSP90B1, INAVA, LDB2, LHX2, LSG1, MAP2K5, MATR3, MCFD2, MIXL1, MRPL12, MRRF, MTARC1, NIF3L1, NTNG2, OPN1LW, OXSR1, PAX8, PCDHA10, PDLIM7, PIP4K2C, PITHD1, PLOD2, POU3F1, PPFIA1, PRDM11, PSMG1, PTK2, PTPRA, PTPRN2, PTPRR, RBM42, RHOJ, RNF130, ROCK1, RXRG, SCT, SFRP1, SHARPIN, SIL1, SIX3, SLC11A1, SLC30A5, SLC46A2, SLC60A2, SLC6A5, SMARCD3, SOCS3, SORT1, SRP9, ST3GAL5, STX7, SYNC, SYT7, TAFAZZIN, TBXA2R, TEK, TGFBR3, THOC1, THRA, TMEM59, TRAPPC2, UCN, UPK3A, USP5, USP6NL, VAV1, WFDC1, WNK1, WNK3, WNT11, WNT2, YOD1, ZNF124, ZNF335, ZNF695, ZNF835, ZSCAN25

Column: mmc5.xlsx-h_all_v2022_1_Hs_symbols-Unnamed_1172
Genes (103): ADGRB1, ARHGEF5, AXL, BACH1, BARD1, BBS2, BCL7A, BIRC6, BMP4, BMPR1A, BMPR1B, BRSK2, BTN1A1, CCNA1, CD74, CDC123, CDH1, CDK5R2, CELSR1, CLDN8, CTAGE9, CTIF, CXCR4, DMRTA2, EED, EXOSC3, FZD8, GCNT3, HTR3B, IL33, IRS2, ITGB1BP1, MAP2K6, MBOAT7, MEAF6, MIB1, MRPS12, MSMP, MVP, NDEL1, NHERF1, NLRP12, NPL, NRIP1, NUP107, PCDHA8, PCGF5, PERP, PIEZO1, PKP4, PLP1, PRKCG, PRKDC, PSMD9, PSMG2, PTPN11, PTPRC, PTPRE, PTPRZ1, RAB3D, RAP2C, RBM38, RCVRN, RNF25, ROBO4, RPL10, RYK, S100A14, SAFB, SCTR, SFRP2, SIAH1, SKI, SLA2, SLAIN2, SLC26A6, SLC28A2, SLIRP, SLITRK2, SMO, SPRTN, SRP14, STK16, STK32B, STRADB, TBX3, TESK1, TGM2, THRB, TRIM14, TRPM2, UGCG, VCP, VDAC1, WASF1, WNK2, WNT5A, XBP1, ZBTB35, ZC3H14, ZNF343, ZNF441, ZNF486

Column: mmc5.xlsx-h_all_v2022_1_Hs_symbols-Unnamed_1173
Genes (98): ACTL6A, ACTR3C, ADIPOQ, AIMP1, AKTIP, BAX, BDNF, BMPR1B, BMPR2, CALR, CAMLG, CCL2, CCNB1, CCND2, CDK1, CDT1, CELA2A, CHMP1B, CLDN1, CLDN6, CNTNAP1, DRC1, EIF3C, FA2H, FEZ2, FZD9, GOLPH3, H2AC6, HOOK3, IRX3, KIF15, KLF10, KLHL42, LRRC8C, MAP2K7, MAP3K13, MAP9, MAVS, MED13, METRN, NAT14, NDUFA12, NHERF4, NOS1AP, PCDH15, PCDHA7, PLTP, POU3F2, PPP1R9B, PRELP, PRKCD, PTPRJ, PTPRK, PVR, PYCR1, RDH5, RNMT, ROCK1, RPL11, RPS3, SALL4, SEC22B, SELENOS, SEMA3F, SIAH1, SKIL, SLC24A1, SLC28A1, SLC46A2, SNX1, SOX14, SPCS2, SPDYE10, SRP19, SRSF3, STYK1, TBC1D15, TBX19, TCF21, TFAP4, TGIF2LY, THBS1, TRIL, TSC1, UGDH, VEGFA, VNN2, VPS18, VRK1, WNT3A, WNT7A, XDH, ZBTB7B, ZCCHC8, ZMAT3, ZNF132, ZNF410, ZNF420

Column: mmc5.xlsx-h_all_v2022_1_Hs_symbols-Unnamed_1174
Genes (98): ABHD6, ACD, ACTN1, ACVRL1, ADGRG1, AKTIP, ALG1, ARHGEF2, BARD1, BBS1, BBS4, BCO1, BGLAP, BMP5, BMPR1A, BORA, C1QBP, CAMSAP3, CCL3, CCNK, CCNL1, CD81, CLDN1, CLPP, CLSTN2, COX7A2L, CREB3L1, DAZ4, DIAPH3, DYRK3, EIF2AK2, EPS8L2, FEZ1, GDPD3, GPR101, H2BC4, H4C3, HM13, IRX1, KCNAB2, KCNAB3, KLHL6, NAV3, NECTIN1, NR1H4, PCDHA6, PCK1, PDCL3, PINK1, PIWIL1, PJA2, POU3F3, PPP5C, PRKCH, PRPH2, PTDSS1, PTK6, PTPRC, PTPRN, RIN3, RMND5B, RNPC3, RORB, RPL26, RPS6KB1, RUVBL1, S100A6, SALL4, SELENOS, SFTPD, SGIP1, SLC22A5, SMOC1, SNAI2, SNX2, SORBS2, SRP54, TCP1, TENT4B, TFR2, THBS2, TIMELESS, TNFRSF19, TOMM70, TRIM41, TTK, UGT8, USP35, UXT, VIL1, VNN1, VPS26A, VRK2, WNT10B, YWHAB, ZMIZ1, ZNF133, ZNF479

Column: mmc5.xlsx-h_all_v2022_1_Hs_symbols-Unnamed_1175
Genes (100): ABHD17A, ACVR2B, AMIGO1, ARAP3, ARHGAP12, ARHGEF10, ATG3, BATF3, BBS2, BDH1, BEND3, BOK, CACTIN, CALCR, CALML4, CASP10, CCL4, CCNC, CHD6, DDX60, DHRS11, DLL4, DNAJA3, DNAJC3, DPH7, EIF2AK2, EZR, FBXO38, FGF19, GAL3ST2, GALR3, GOSR2, IFT22, IRX3, ITGA8, JMJD4, KCNE2, KMT5B, LDLRAD4, LGALS7B, LPCAT1, MAP1LC3B, MYRF, NECTIN2, NKX2-1, PCDHA5, PDXP, PI4K2A, PLGRKT, PLPP3, PRKAG3, PRKCI, PSMD9, PTH1R, PTPRJ, PTPRN2, PTPRR, RAB11FIP4, RASSF2, RB1CC1, RBM15, RGR, RORC, RPS3, S100A8, SAP30, SCNN1A, SERPINH1, SLC19A1, SLC1A1, SLC25A21, SLC33A1, SLC60A2, SLN, SMARCB1, SPHK1, SRC, SRP68, SRSF4, STAMBPL1, TAAR8, TCP11, TCTA, TFRC, THOC2, TMIGD3, TOMM70, TRIM15, TSPO, TTN, USH2A, USP8, VPS18, VSIR, WT1, YOD1, ZNF134, ZNF248, ZNF557, ZNF697

Column: mmc5.xlsx-h_all_v2022_1_Hs_symbols-Unnamed_1176
Genes (99): ABHD16A, ADAMTS10, AIFM1, ALS2, ARSJ, ATAD1, ATCAY, BAX, BMERB1, BMP6, BMPR1B, BMPR2, BUB1, CANX, CAPRIN2, CCL5, CCNQ, CD4, CD44, CDADC1, CDK1, CDKN2AIP, CHCHD6, CLRN1, DNAJC3, DST, EAF2, EXOC1L, FATE1, G3BP2, GGNBP2, HDAC3, HTR3B, IL22RA1, KLF4, KLHL8, KNL1, LZTS2, MARS2, MAVS, MTMR6, NCOA1, NELFE, P2RY12, PCDHA4, PHOX2B, PIRT, PMAIP1, POU4F1, PPM1F, PRDX2, PRKD1, PRKX, PTGS2, PTTG1IP, PXN, PYGL, RAPGEF5, RGS4, RMND5A, RPL10, RPS27A, RPS3A, S100A9, SALL4, SCNN1B, SEMA4A, SETD3, SGPL1, SINHCAF, SLC1A2, SMPD3, SRP72, SRSF6, STRADB, SYNDIG1, TAS1R3, TBX19, TGFA, THAP11, THBS4, THRAP3, TJP2, TLE1, TMBIM1, TMEM258, TP53INP2, TRADD, TRIM17, TUBA4A, UPF3A, USP29, VTN, XBP1, ZBED2, ZDHHC6, ZNF135, ZNF679, ZNF845

Column: mmc5.xlsx-h_all_v2022_1_Hs_symbols-Unnamed_1177
Genes (98): ACVR1, AP4M1, ARHGEF2, ASH1L, ATG3, ATP6V0D1, B3GNT7, BHLHE41, BMI1, BRSK1, CAPN1, CCL7, CCND2, CD47, CEP89, CREBZF, CYP7B1, DDRGK1, DNAJA4, EDF1, EIF2B4, FBF1, HECW2, HSD17B8, IRAK4, ISL2, KAT2B, KRTAP1-3, MED10, MTSS2, MYOZ1, NCKAP5L, NECTIN2, NKAP, NOD2, NR1H4, OR1A1, PCDHA3, PCNP, PDE4DIP, PDZD7, PKN1, PMM1, POU4F2, PPP4R3B, PRR5L, PYCR1, RAB11B, RARA, RGS16, RHOT2, RHOU, RNF213, RPS3, RPS6, RRM1, S100A10, SACK1D, SCG5, SCNN1D, SFRP1, SGK1, SLC1A3, SLC22A4, SLC30A10, SLC7A1, SMARCA2, SOCS1, SPP1, SRPRA, SRSF7, TBC1D5, TBX18, TEAD4, TEC, TENT5A, TESPA1, TEX14, TGFB1, THPO, TLE2, TP53INP2, TRAPPC5, TRIP11, TUBA3C, USP15, VASP, VPS25, WAS, WDR45B, WDR48, WFS1, YES1, ZFP69B, ZMIZ1, ZNF136, ZNF630, ZNF682

Column: mmc5.xlsx-h_all_v2022_1_Hs_symbols-Unnamed_1178
Genes (97): ADAMTS12, ARHGAP22, ATAT1, AVEN, CACNA2D2, CACTIN, CALCR, CCL8, CCND3, CCNG1, CD53, CEACAM1, CEP135, CER1, CLEC7A, CRIPTO, DAZAP2, EGLN1, EIF2B3, EPM2AIP1, ETNK1, FBXL17, GBA2, GET1, GOLGA8Q, GPAM, HAND1, ITSN1, KLF4, KRTAP1-1, LDB1, LDLRAD4, LEF1, LGALS9C, MIB1, MUC16, MUL1, NEURL1, NEURL4, NIBAN2, NR1H4, OR1D5, PBK, PBXIP1, PCDHA2, PCGF2, PCTP, PKN2, PLA2G7, PMM2, PRPS1, PRSS12, PTTG1, RARB, RFT1, RHO, RPRD1B, RPS6KA1, RRAGD, RXRA, S100B, SFRP2, SFSWAP, SGTA, SLC22A5, SLC25A14, SLC4A3, SLF1, SMARCA4, SMPD1, SNX4, SNX6, SRC, SSB, SUPT20H, TEAD3, TGFB2, THAP11, THY1, TLE3, TMBIM6, TMEM67, TNKS, TRMT1, TTC5, USP11, USP36, VCAM1, VMA22, WFS1, XYLT1, YBX3, ZBED2, ZNF138, ZNF251, ZNF649, ZNF772

Column: mmc5.xlsx-h_all_v2022_1_Hs_symbols-Unnamed_1179
Genes (100): ABHD8, ARHGAP11A, ATP7A, BACH1, BCL11B, BDNF, BMF, BMPR2, BUB1B, C2CD2L, CACTIN, CBL, CBX8, CCL13, CCNP, CD1D, CDC16, CDC42, CDKN2AIP, CHST12, COXFA4L3, CREB3L1, CROCC, DCTN5, DDX21, DISP3, DPP10, EBF2, EIF2B2, EPG5, GRK1, GSDMB, HERC5, HTR3B, IFT56, ITSN1, JAM2, KLF10, KRTAP9-9, METTL3, NKAP, NPM1, NR0B2, NSD2, NTN1, OR1E1, OTOP2, PCDHA1, PHLDB2, PIGM, POU4F3, PPP1R3G, PRKD1, PTAFR, PTK2, PTPN1, QARS1, RARG, RGL2, RNF113A, RNF146, RPS6KA2, RRAGD, SALL1, SAP130, SCNN1G, SEC24C, SFRP4, SFTPD, SH3GL1, SHANK3, SKOR2, SLC1A4, SLC24A1, SLC9A1, SLIT2, SMARCB1, SNCA, SNX3, SRI, SSR1, STK31, STRADA, TEK, TFE3, TGFB3, THUMPD1, TLE4, TUBB2A, USP9X, VCL, WASL, XBP1, XYLT2, YWHAG, ZNF140, ZNF257, ZNF286A, ZNF71, ZNRF1

Column: mmc5.xlsx-h_all_v2022_1_Hs_symbols-Unnamed_1180
Genes (98): ADIPOR2, AKIRIN1, ANKH, ARHGEF2, ARRDC5, ATP5PO, ATRX, BBS4, BCL11B, BMP7, BRD9, BRMS1L, C17orf75, CALM1, CAPN2, CBLB, CCL15, CCL2, CCNE1, CD58, CDC73, CHMP1B, CNOT6, CPEB1, CUL3, DAGLA, DDX43, EED, EIF2B5, ESPL1, FOXQ1, GADD45GIP1, GLRA3, GOLGA8O, GPR61, H3C12, HRH4, KRTAP4-6, LEFTY2, LY6G6D, LYAR, MAP4K2, MARCHF2, MCM3AP, MOB1B, MTA1, MYOCD, NLGN2, NR2E1, OTUB1, OTULIN, OVOL2, PENK, PJA2, PPFIBP2, PRKCQ, PRLR, PRPS2, PTCH1, RAF1, RGP1, RLBP1, RPS6KA3, S100A1, SCN1B, SELENOK, SH3GL2, SH3RF1, SHARPIN, SHH, SKIL, SLC16A3, SLC16A7, SLC1A5, SLC30A1, SLC38A5, SMARCA1, SNTA1, SPC25, SRMS, SRSF6, SSR2, STON2, SYVN1, TERF1, TERT, TFRC, TIAM1, TRIP11, VEGFA, WDFY4, WDR19, XK, YWHAH, ZBED1, ZBTB8A, ZNF141, ZNF287

Column: mmc5.xlsx-h_all_v2022_1_Hs_symbols-Unnamed_1181
Genes (98): ACSM3, ADGRB1, ATP6V1F, BUD31, C1RL, CAMLG, CAPRIN2, CCL16, CCL2, CCL5, CCNF, CD59, CDC42BPG, CERS4, CRTC3, CTNNAL1, CYTH3, DEFB103B, DOCK7, EFCAB7, EIF2S2, FER1L5, FOXD4L6, GATAD2B, GINS1, H2AC25, HAND2, HS6ST1, HYAL2, ITPRID2, KBTBD8, KCNAB3, KRTAP2-1, LAPTM5, LRBA, MLIP, MS4A6A, NDRG4, NDUFAF2, NHP2, NRSN2, NYX, OPRPN, OR1E2, P2RX6, PBXIP1, PGAP3, PNLIP, POU5F1, PPFIBP1, PRKAA1, PRKCZ, PRNP, PRPSAP1, PSMD10, PTPN2, RAC1, RASA1, RBM10, RPS14, RPS6KB1, RRAGD, RUBCN, SAP130, SAP30L, SH3GL3, SKP1, SLC1A6, SMARCA2, SNAI2, SNX6, SOD1, SOX17, SPTBN4, SSR3, SYT13, TESK1, TF, TGFB1, TGFBR1, TIE1, TMEM50B, TNF, TRPV4, TUBG1, USP28, VEGFC, VPS16, WNT1, ZBED3, ZC3H12A, ZFP36, ZNF142, ZNF300, ZNF304, ZNF462, ZNF682, ZNF785

Column: mmc5.xlsx-h_all_v2022_1_Hs_symbols-Unnamed_1182
Genes (99): ACSS3, ACVR2A, AHRR, AMBRA1, ANKRA2, ATP5IF1, CA4, CALCA, CAPN3, CASQ2, CCL17, CCL19, CCL3, CD19, CD34, CD63, CLEC7A, CLPP, CNOT6, CNTNAP4, CYTH2, DBF4B, DNAH3, DPH6, EPM2AIP1, FBXL20, FOXD4L5, GALNT4, GINS3, GJC2, GOLGA8H, GORASP1, HLTF, KCNQ4, KMT2C, LRRC8A, MAP1LC3A, MAPK12, MCU, MTA3, MTDH, MYH13, MYOZ1, NANS, NFKBIZ, NR2F2, PAF1, PARD3, PRKCZ, PRKDC, PRP4K, PRPF40A, PRPSAP2, PSMD12, PTPN6, PXDN, RAB13, RAD9A, RAPH1, RASA2, RHBDF1, RIC1, RIC8A, RNF135, RPS7, RREB1, RXFP1, SAPCD2, SEC24D, SELENOK, SEMA5A, SH3GL2, SKP2, SLC1A7, SLC33A1, SLX4, SMARCA2, SMARCC1, SORL1, SST, STAR, SYMPK, TFAP2C, TGFB2, TGFBR2, TJP1, TLR7, TNP1, TRIM46, TRIP4, USP29, USP6NL, VIM, WNT5A, ZNF143, ZNF287, ZNF322, ZNF502, ZNF8

Column: mmc5.xlsx-h_all_v2022_1_Hs_symbols-Unnamed_1183
Genes (96): ABHD17A, ACD, ACVR1, ACVRL1, ARID1B, B4GALT6, BAK1, BDKRB2, CA2, CCDC61, CCL11, CCL18, CCL21, CD6, CD68, CDK5RAP3, CEP290, CNOT12, CTPS2, CYTH1, DDX27, DMAP1, ECSIT, F8A1, GJA10, H4C11, HAP1, HMBOX1, IGSF21, IL1R2, KLHL25, LGR6, LIN28A, MAGI2, MOGS, MS4A1, MS4A4E, MTA2, MYOM1, NKX6-2, NR2F2, OR1G1, POM121, PPARA, PRIM1, PRKAA2, PRKDC, PROK2, PROX1, PSMD13, QARS1, RAC3, RAD51, RAF1, RB1, RNF213, ROCK2, RPTOR, RXRA, SCO1, SEH1L, SEMA3E, SH2D2A, SHH, SIAH2, SLC25A51, SLC6A5, SLC7A10, SMARCA4, SMARCC2, SOS1, SRD5A3, SSTR3, STAT3, TBC1D15, TGFB1, TGFB3, THBS1, TIMELESS, TIMM29, TLR2, TMEM237, TNK1, TP53, TREM2, TUBB6, USP36, VLDLR, VPS16, WNK1, WNT7A, ZBTB16, ZNF304, ZNF512B, ZNF732, ZNF765

Column: mmc5.xlsx-h_all_v2022_1_Hs_symbols-Unnamed_1184
Genes (94): ARID4A, B4GALT5, BMI1, CACNA1A, CANX, CCL20, CCNC, CCNG1, CLINT1, COPG1, COX4I2, CTAGE1, CX3CL1, DISP3, DIXDC1, DPM3, EIF4ENIF1, ERVH48-1, FZD3, GAL3ST4, GOLGA8N, GTF2E2, HAND1, ITGB1BP1, KCNG4, KIF18A, KNTC1, LYRM7, MAPK1, MAPK3, MCPH1, MIF4GD, MTA3, NAGK, NAT8, ONECUT2, OPN1LW, PDGFD, PPARD, PPFIA4, PRPS1, PSME1, PTPN11, RAB11B, RAF1, RALA, RARA, RASSF10, RGL2, RIPK1, RNF103, ROM1, RTKN, RTN4R, SALL1, SCG2, SCP2, SHH, SHMT1, SLC15A3, SLC28A2, SLC2A1, SLC39A4, SMARCB1, SMARCD1, SNAI2, SOX4, SPG11, STAT1, STAU1, STK33, TBC1D4, TGFB2, TGFBR2, THBS4, TLR3, TMCC2, TP53BP1, TRMU, TRPV5, TTBK1, UBL4A, USP37, VPS18, WEE1, WNT7B, XCL1, XPR1, ZC3H8, ZNF146, ZNF490, ZNF585B, ZNF845, ZSWIM4

Column: mmc5.xlsx-h_all_v2022_1_Hs_symbols-Unnamed_1185
Genes (99): AACS, ACE2, ADAM23, AHRR, ASIC3, ATP5MK, BCHE, BDNF, BEND5, BID, BLM, BPIFA1, CACNA1S, CACNA2D2, CCL21, CCNG2, CCP110, CCPG1, CHST7, CHST8, CNOT8, CPLANE1, CTAGE1, DAGLA, EBF4, FBXO31, FOXH1, GPR174, GPR37L1, HAMP, HOPX, KIF27, LSM2, LUC7L, MAP4K2, MAPK3, MAPK7, NCF1, NLGN2, OR3A3, ORAI2, P2RY12, PPARG, PPFIA2, PPP1R2C, PRAMEF33, PRMT8, PRPS2, PSME2, PTH, PTPN3, QKI, RAB7A, RAG1, RALB, RARB, REG1A, RNF126, RORB, RPL14, SARS1, SDC1, SDC2, SEC16A, SHMT2, SLC28A1, SLC2A2, SLC35C1, SMARCA2, SMARCC1, SMARCD2, SMC1A, SMYD3, SOCS6, SOX9, STARD13, STAT3, STIM2, STK3, TANC1, TBL1XR1, TBX4, TELO2, TGFB3, TGFBR1, THBS1, THPO, TLR4, TNFRSF14, TPR, TYROBP, ULK2, USP11, USP9Y, WNT4, XBP1, YIPF2, ZBED1, ZNF148

Column: mmc5.xlsx-h_all_v2022_1_Hs_symbols-Unnamed_1186
Genes (98): ACTA2, ADAM15, ARID1B, AXIN1, BAX, BCAP29, BCORL1, BIK, BMP5, BMX, C1QBP, CALM2, CAPN3, CBLN3, CCL22, CD14, CDC6, COX19, DGKI, DPP10, DUSP26, ECE2, ECHDC3, EIF2AK3, GADD45GIP1, GATAD2B, GTF3C4, HAO1, HOMEZ, IFT140, IFT22, IFT80, ILRUN, INPP5E, KCNB2, KIF2B, KRABD5, LPGAT1, MAPK13, MBD2, MED1, MGAT4C, NDST3, NIBAN2, NOG, NR2C1, NR2E1, NSUN5, ORAI1, PHAF1, PPFIA1, PRAMEF19, PRKACA, PRRG1, PTCH1, RAC1, RAG2, RANGAP1, RARG, RBBP4, REG1B, RELN, RHOXF2, RIPK2, RP9, S100A8, SAP30L, SCIN, SDC4, SDCBP, SLAMF7, SLC2A3, SLC4A7, SMARCA4, SMARCD3, SPI1, STC1, STK4, TBX19, TGFBR1, TGFBR2, THBS4, TLR8, TM2D1, TMEM250, TMPRSS3, TRIB3, TSPOAP1, UBE2B, UBE2Q1, USP9X, VASH2, VKORC1, WNT1, XDH, ZBTB17, ZNF300, ZYX

Column: mmc5.xlsx-h_all_v2022_1_Hs_symbols-Unnamed_1187
Genes (98): ABHD4, ACBD4, ACY3, ADAM9, ADGRV1, ASAH2, ASB18, AXIN2, AZU1, BAK1, BMI1, BMP2K, CACNA2D1, CAPN2, CAPN6, CAV1, CCL23, CCNH, CD74, CDC42, CNOT6, CPEB4, CREB3L2, CXCL12, DMAC1, FOXN1, GCM2, GPR137B, HAND2, HCN3, HIF1AN, HMGN3, LRRFIP1, MAGED1, MAP2K3, MAPK7, MMRN2, MRTFB, NR2C2, ORAI3, OTOP2, PALS1, PIGY, PKP4, PON1, PORCN, PPP1R3G, PRAMEF20, PRRG2, PTBP2, PTEN, PTPRC, PVRIG, RAD9A, RAP1A, RAP1GDS1, RB1, RBFOX1, RBM22, RET, RIOX1, RP1, RPL23, S100A9, SATB1, SEC11C, SGSM2, SIGIRR, SLC2A4, SLC3A1, SMARCB1, SMARCC2, SMARCE1, SOAT1, SPG21, SPINK1, SRCIN1, SRGAP2C, STK11, TAF1C, TAOK2, TBC1D5, TBX18, TGFBR2, THBS1, THPO, TLR3, TMEM106C, TNFRSF18, TRIM33, TRIM55, TSHZ3, UGT8, WDR48, WNT2, XCL2, XRCC1, ZNF154

Column: mmc5.xlsx-h_all_v2022_1_Hs_symbols-Unnamed_1188
Genes (96): ALG9, ARID1B, ARID4A, ATXN1, BAP1, BRSK2, BTC, CACNB1, CAPN3, CAPZB, CCAR2, CCL2, CCL24, CD34, CDC20, CHAC1, CLDN5, CLRN1, CNTNAP1, CREB3L1, DDX60, DLGAP5, DYRK4, EIF2AK2, EP400, FADD, FGF23, GALNT17, GLP2R, IARS2, IL17RD, JCAD, KAT14, KCNIP4, LRTM2, LTB4R2, MACROH2A1, MAPK8, MICAL1, MMGT1, MRPL17, MTA3, MTMR6, NPLOC4, PDCD1, PDLIM4, PIK3R3, PON3, PRDM1, PSEN1, PTPN1, PTX3, QRFPR, RAD51, RANBP17, RAP1B, RB1, RBBP7, RCE1, RGR, RP2, RPL23, RPS6KA5, SH3GL3, SIPA1, SLC2A5, SLC38A5, SLC3A2, SLC60A2, SMARCD1, SMO, SRC, STX1A, TAF1B, TBL1XR1, TH, THBS4, THY1, TLE6, TLR4, TM9SF2, TMEM38A, TMEM63A, TRAF2, TRAPPC6B, TRIM63, TUT1, UBE2O, WNT3, XRCC5, ZBTB37, ZNF155, ZNF461, ZNF598, ZNF655, ZSCAN18

Column: mmc5.xlsx-h_all_v2022_1_Hs_symbols-Unnamed_1189
Genes (99): AKAP6, ARID4A, ARMC5, ATAD5, ATP6V1F, BARD1, BAX, BCAR3, BCCIP, BLOC1S5, BMP7, BRCA1, CALM3, CASK, CASP1, CCL3, CLEC3B, CLEC7A, CXCL6, DCLRE1C, DNAJC3, DPM1, EIF1AY, EIF5A2, F8A1, FAM20A, FMNL3, FOSL1, GDF3, HIVEP3, HS6ST1, HTR3B, ITGB1BP1, KCNAB2, KCNQ5, KIF21A, KLF10, KLHL13, MAPKAP1, MRTFB, MTA1, MTSS1, MYDGF, NAPA, NDRG4, NIPSNAP1, NPLOC4, PAX8, PDE4B, PHF12, PINK1, PLEKHA1, POLR3D, POR, PPP4R3A, PRDM16, PWP2, RAB11FIP3, RABGAP1L, RAF1, RAP1GDS1, RAPSN, REEP5, RHO, RILP, RPGR, RPL23, SCML1, SDHA, SH3RF1, SKI, SLC3A1, SLC4A1, SLIT2, SMARCA1, SMARCD2, SPAST, SPMIP6, SPTBN4, STX3, SUV39H2, SYK, TAF1A, THBD, THY1, TNF, TRAF5, TSR1, TTYH1, UTRN, VAMP3, WNT5A, YES1, ZBTB10, ZGPAT, ZNF157, ZNF398, ZNF585B, ZNF786

Column: mmc5.xlsx-h_all_v2022_1_Hs_symbols-Unnamed_1190
Genes (100): ACTA2, ACTN2, ADGRA1, ADM2, AICDA, ALG8, ATG5, BAX, BAZ1B, BCL2, BMP2, BMPR1B, BNC1, C1QBP, CACNA2D4, CAV2, CCAR1, CCL5, CCNH, CEACAM1, CERS5, CKAP5, CLOCK, CXCL11, CXCR4, DHX58, DUSP16, E2F8, EDA2R, GSDMC, HYDIN, IQSEC1, ITGA10, KATNAL2, KCNAB2, KCNG4, KDM4D, KDM5A, KIF16B, KLF11, LAPTM4A, LATS1, MAPK9, MED14, MSC, MTA3, NAA40, NMT2, NRP1, NSUN3, OPN1SW, OSMR, PINK1, PLEKHG5, PRDM14, PSKH1, PSRC1, PTN, PTPN3, PVR, PXN, RARA, RASGRF1, SATB1, SCARA3, SKIC2, SLC1A1, SLC25A46, SLC2A9, SLC3A2, SLC4A2, SLIT2, SMARCA2, SMARCD3, SNAI1, SPG7, SPHK2, SRCIN1, SREBF1, STX4, SYT1, TBCK, THRA, TIAM1, TMUB1, TNF, TNFAIP3, TNN, TRAF6, TRPV4, UBL4A, UGT2B28, UVRAG, UVSSA, VEZF1, WNT6, YY1, ZDHHC6, ZNF517, ZNF624

Column: mmc5.xlsx-h_all_v2022_1_Hs_symbols-Unnamed_1191
Genes (97): ALOXE3, ARHGAP18, ARHGAP32, ARHGEF2, ASIC3, BAZ1B, BMP2, BRAF, CALCOCO1, CAV3, CCIN, CCL19, CD28, CELF4, CRACR2A, CUL7, CXCL5, DDX39B, DDX54, DHX32, DIABLO, EPPK1, GCM2, GGTLC2, GPAM, HMGCLL1, IFNK, ITGA8, KAT2B, KIF14, KIF20B, KLF4, LONP1, MAFK, MAP2K5, MAVS, MCHR2, NECTIN1, NHERF1, NTM, NUDT12, NUP210L, PBLD, PDE4D, PEX5, PIP4K2C, PRKAA1, PROC, PRR7, RAP1A, RARG, RASGRF2, RBBP4, REEP1, RELA, ROCK2, RPE65, SDHB, SHB, SKP1, SLAMF1, SLC25A46, SLC4A1, SLC5A1, SLIT1, SMARCA4, SMARCE1, SNAPC1, SOD1, SRC, STX5, SYNDIG1, TAC1, TEAD2, THRB, TIE1, TLR1, TM4SF5, TNFAIP3, TNFAIP6, TNFRSF17, TRIB3, TRO, TRPM4, TRPM8, USP9Y, VASP, WFDC1, WNT7A, XCL1, YJU2, ZFP36, ZFP91, ZNF165, ZNF319, ZNF335, ZNF675

Column: mmc5.xlsx-h_all_v2022_1_Hs_symbols-Unnamed_1192
Genes (98): ACAP1, ACD, ALG12, AP3B1, ARHGAP25, ASAH2, ASNSD1, ATG9A, AXIN1, BCL2L1, BCR, BIRC7, BNC2, CACNG8, CASP3, CASR, CCL21, CD44, CDK5R1, CNOT9, COX5A, CRTAM, DDX28, DGKE, DMRTA2, DOCK5, DUSP21, EPHX3, GLYR1, GOLPH3, GORASP1, HMGN3, IGFN1, IQGAP1, KCNB2, KL, MAP2K6, MEAK7, MED30, NAA11, NDFIP1, NECTIN2, NUF2, PIGS, PINK1, PLAA, PLPP3, PRKAA2, PRKAG1, PTPN6, PTTG1IP, RAP1B, RARRES2, RBBP7, RBM4, ROBO1, RPTOR, SDCBP, SH3BP5L, SH3GL2, SIGLEC1, SLAMF8, SLC16A3, SLC16A7, SLC1A1, SLC4A2, SLC5A2, SLIT3, SMARCB1, SNAPC3, SORL1, SPC25, SRMS, SRPRB, STXBP1, TAC3, TBX4, TIAL1, TICRR, TIMP1, TLR2, TMEM38A, TNFRSF1A, TP53INP2, TRIM21, TRPS1, UGGT1, VCP, WNT7B, XCL1, YTHDF2, ZBTB4, ZBTB47, ZEB2, ZNF174, ZNF471, ZNF750, ZNF860

Column: mmc5.xlsx-h_all_v2022_1_Hs_symbols-Unnamed_1193
Genes (97): ADAMTS1, ADAMTS20, AHI1, ATCAY, AXIN2, BAK1, BDH2, BEND3, BID, BMPR2, BRAF, BRD9, C1QBP, C2CD5, CACNG7, CADPS, CALM3, CAV1, CCNT1, CD27, CDC25B, CELSR1, CFLAR, CHD7, CX3CL1, CXCL16, ELOVL6, EPM2A, FAM110A, FBXL15, FTMT, FXR1, GALNT9, HES7, HGS, HTT, HYAL3, IRGC, KISS1R, KNSTRN, LDB1, LHX2, MAP2K7, MRTFA, MTDH, NDST4, NDUFB11, NEMF, NEUROG2, NHERF1, NLRC4, ORAI3, P2RX6, PCID2, PHACTR2, PLBD1, PRDM1, PSEN1, PTGS2, PTPN2, QKI, RAP1GAP, RB1, RBM3, RBP1, RELL1, ROBO2, RPL38, SDHC, SHH, SLAMF1, SLC1A1, SLC5A1, SLC5A3, SLF2, SMOC2, SNAPC4, SOX2, SOX4, SPHK2, STAT2, STXBP2, TACC1, TIMP1, TLR3, TNFRSF1B, TRIM27, TSG101, TUBA1C, UBE2J1, VIL1, VPS33A, WNT8A, ZNF175, ZNF235, ZNF398, ZNF668

Column: mmc5.xlsx-h_all_v2022_1_Hs_symbols-Unnamed_1194
Genes (98): ACD, ACKR4, ADAM17, ADGRE5, ADIPOQ, AIF1L, AIFM1, ATP5IF1, BAP1, BCL2L2, BLM, BMP4, C1GALT1, C1QC, CAPRIN2, CAV2, CCN6, CD40, CDHR2, CHD8, CX3CL1, DDIT4, DYRK1B, EBF4, EDEM2, EHMT1, ERI1, EZR, GPR174, GRIP2, H3C4, HMGA2, IL36G, ITCH, ITM2B, JMJD4, LPCAT1, MBNL3, MICAL2, MMGT1, MTA1, MTSS2, MUL1, MYOCD, NEURL1, NEUROD6, NKX2-1, OPRPN, PAGR1, PCDHGC5, PCIF1, PRC1, PSEN2, PTPN11, PTPN6, PYGL, RAB20, RAE1, RAP1GDS1, RBP4, REL, RORA, SDC1, SDHD, SETDB1, SFXN1, SHANK3, SHOX2, SIGIRR, SKAP1, SLC2A4, SLC5A2, SMARCA5, SMARCC1, SNCA, SOX4, SOX5, SPHK1, SRPK1, STK3, STRIP2, STXBP3, SYNDIG1L, TCIM, TIMP4, TLR4, TMEM109, TNFSF15, TNP1, TRAPPC1, TRPV4, TTF1, WNK4, WNT8B, ZNF177, ZNF319, ZNF561, ZNF703

Column: mmc5.xlsx-h_all_v2022_1_Hs_symbols-Unnamed_1195
Genes (97): ACVRL1, ADGRE3, ALG12, ASPN, ATP23, BAK1, BCL2, BIK, BLK, C1QBP, CAMK1, CAMK2N2, CAV3, CCN5, CCNT2, CCS, CDHR1, CDK2AP1, CREB3L3, DCP1A, DHDDS, DNAL1, EIF2AK3, EXOSC5, FANCM, FCHSD2, FXR1, GAS6, GORASP1, HAMP, HOMEZ, HS2ST1, IL23A, KCNK13, KCNK6, KLF4, LGR6, LONP2, MAGED4, MCM3AP, METTL3, MICAL2, MLEC, MPPE1, MTRFR, MYOM2, NLRC4, NLRP2, OFD1, PAK6, PCDHGC4, PKMYT1, PLAA, PLEKHA1, PRDM16, PRUNE1, PTMA, PZP, RAP2A, RBM15, RELA, RFX4, RILP, RORB, RPS6KA2, RRAGC, RTN4R, SAP130, SDCBP, SERPING1, SLC22A6, SLC5A3, SMARCC2, SOX9, SRPK2, STK4, STYX, TAF4, TBC1D24, TJP1, TLE6, TMEM108, TNP2, TNR, UGGT2, UGT1A10, UNC5C, UPF3B, VIM, WNK3, WNT10B, XPNPEP3, ZC3H12A, ZDHHC11B, ZNF180, ZNF665, ZP3

Column: mmc5.xlsx-h_all_v2022_1_Hs_symbols-Unnamed_1196
Genes (98): ACTB, ACTN4, ANXA8, ARHGAP29, ASB7, BBS4, CACNA2D4, CALCA, CCN4, CD28, CDC42, CRB3, CREBZF, CXCL12, CYRIB, DCHS1, DHX33, EIF2AK2, ELL3, ESRP1, G6PC2, GSTO1, HES4, HRH4, HSPA13, INAVA, ISL2, ITM2A, KCNK12, KDM8, KLHL22, LTB4R2, MAGEA9B, MRPS14, MRTFA, MYLK3, NCF1, NKX2-1, NOD2, NPS, OGT, P4HA2, PCSK7, PLPPR3, PMEPA1, POLD4, PPP1R9B, PRDM14, PRKACA, PTK2, RAD23A, RASA1, RASSF5, RECQL5, RELB, RGS1, RNF185, RORC, RPS6KB1, SAFB2, SEMA3F, SHH, SKAP1, SMARCD1, SMO, SOX1, SOX10, SOX12, STK11, SUPT6H, SYDE1, TAF6, TBC1D4, TBL1Y, TCL1A, TLR4, TLR5, TMEM53, TMUB1, TP53, TRAPPC6A, UGT1A8, UNC119, UPF3A, USP26, UTP6, VGLL4, WAS, WNK1, WNK2, WNK4, WNT11, ZFYVE16, ZNF184, ZNF492, ZNF624, ZNF670, ZYX

Column: mmc5.xlsx-h_all_v2022_1_Hs_symbols-Unnamed_1197
Genes (97): ABCB11, ACTG1, ADGRB1, ADIPOR2, AGBL4, AP3B2, ARHGAP12, ASH2L, BBIP1, BCOR, BDKRB1, BMP4, BST1, CACTIN, CASP8AP2, CBX2, CD33, CDH23, CDK5R1, CHAC1, CHMP6, CHST3, DCHS1, DDX27, DNAJC3, DST, DUS3L, DUSP22, DYNLRB2, GPR65, HACD1, HS3ST6, IZUMO1R, KIFC2, LHX2, LRP8, MAGEF1, MAP3K7, MCUR1, MID1IP1, MMS19, MOB2, MYLK2, NAPB, NEK4, NGLY1, NHERF1, NIBAN2, NUB1, NUDT12, PAXBP1, POLD4, PRSS2, PTPN14, RAD23B, RAPGEF2, RASA2, RBP4, RGPD3, RGS2, RHAG, RHOBTB1, RIPPLY1, ROS1, RSAD2, SCD5, SEMA3G, SLC5A4, SMARCD2, SNAP25, SNX25, SOX11, SOX2, SURF4, SYAP1, TBC1D5, TET1, TLR3, TP73, TPD52L1, TRPV4, TSHZ3, TSPAN6, UBAP2, UBE2O, UGT1A7, UPF1, WIPF1, WNK3, WNT2B, WNT3A, ZFAT, ZNF615, ZNF669, ZNF705D, ZP4, ZSCAN26

Column: mmc5.xlsx-h_all_v2022_1_Hs_symbols-Unnamed_1198
Genes (99): ACBD3, ACVR1B, ADAM12, ADAMTSL2, BCL11B, BIRC6, C3, CAB39L, CAMK2A, CASP3, CCAR2, CD80, CEP89, CHRNA10, CIDEC, CLIP2, COX7A2L, CXCR4, DHRS3, DPF2, DYNLRB1, EIF4E2, ELOVL7, ENPP1, FAM20C, FOXP2, FSCN1, GALR3, GGTLC1, GPHRA, GPR137B, HIRA, HOMER3, KCTD10, KMT5C, LAMTOR3, LGALS7B, MED21, MRPS22, MTDH, MTUS1, NDNF, NLRX1, NR2E1, NSUN2, OPN1SW, P3H1, PLOD3, PPP1R14A, PRSS3, PTMS, PTPN14, PTPRC, PYGO2, RAB3A, RAF1, RASGRF1, RBM4, REL, RGS3, RGS8, RHCE, RNF144A, RNF26, RNF5, RS1, SELENOK, SEMA3E, SEPTIN7, SERPINB13, SFRP1, SFTPA1, SLC22A8, SLC5A3, SLC5A5, SMARCD3, SOX12, SOX3, SPAM1, STK3, SUPT6H, SYNJ1, TAP1, TDP1, TEX11, TNN, TP53AIP1, TPBG, TSPAN8, UGT1A6, URGCP, VAMP2, WNK2, WNT9A, ZBTB2, ZC3H14, ZC3H15, ZNF189, ZNF674

Column: mmc5.xlsx-h_all_v2022_1_Hs_symbols-Unnamed_1199
Genes (98): ADGRG7, APOO, ARHGEF6, ATG5, AXL, BCKDHB, BDKRB1, BDNF, C1QA, C3, CCNB1IP1, CD86, CD8A, COQ8A, COX5A, CYSLTR2, DDHD1, ENPP2, EP400, FBXL7, FIGNL1, HAND1, HDAC9, HOMER2, HYAL3, LGALS9C, LHX5, MANF, MASP1, MASTL, MFN1, MKS1, MTG1, NANOG, NOLC1, NUMB, OXCT2, PANK2, PKN2, PPFIA3, PPP1R14C, PRDM15, PRLR, PRTFDC1, PTPRC, PTPRJ, RAB1A, RAC1, RAG1, RASGRF2, RAX2, RELA, REST, RGS4, RHD, RPS6KA4, SART1, SEMA3E, SET, SFRP2, SI, SIX1, SLC11A1, SLC38A1, SLC5A4, SLC6A1, SMARCE1, SMDT1, SNX1, SNX17, SOCS1, SOX4, SP1, SPI1, SPOP, SQSTM1, SRGAP1, STK4, SUV39H1, TAP2, TEKT1, TMEM53, TMF1, TMSB4X, TRAF2, TWIST1, UGT1A5, USP8, VAMP7, VEPH1, WASHC5, WEE1, WNK4, WNT9B, ZFAT, ZG16, ZKSCAN8, ZNF433

Column: mmc5.xlsx-h_all_v2022_1_Hs_symbols-Unnamed_1200
Genes (95): ACE2, ACTN3, AURKA, BCHE, BLK, BMP6, BTC, CALCOCO1, CBL, CCND1, CCNL1, CDC6, CEP85, CHMP7, CLDN5, COLEC11, DERL1, ENPP3, FBH1, FOXL2, GDPD5, GPR37L1, GPRASP3, GRHL3, HOMER1, IFT140, IRF2BPL, ITCH, JAM3, KAT6A, KLHL25, KLK7, LATS1, MED23, NR2C2, PERP, PGAP1, PHF12, PLEKHM1, PLEKHN1, POGLUT1, POLR3D, PRKACB, PRKCD, PRKDC, PRNP, PTK6, PTPRJ, PTPRN, RAB5A, RAD51, RASAL2, RET, RGS5, RGS7, RHEB, RITA1, ROCK2, RRBP1, S100B, SAP30L, SCGB3A1, SEMA4A, SEMA4C, SFRP4, SIX3, SLC11A1, SLC18A1, SLC22A14, SLC5A5, SLC6A2, SNX2, SOX5, SPN, SPRY4, STON2, SYK, TAPBP, TBX18, TNF, TNFAIP6, TNFSF18, TNFSF4, TP53INP1, TRAF6, TRPC7, UGT1A9, VAPA, VEPH1, WNK3, WNT11, XBP1, ZNF264, ZNF460, ZSCAN9

Column: mmc5.xlsx-h_all_v2022_1_Hs_symbols-Unnamed_1201
Genes (98): AKAP6, ATOH8, ATXN1, BCL10, BDKRB2, BMPR1A, C2CD5, C4BPA, CALCOCO1, CARD18, CD151, CD177, CDKL5, CHD8, CHPT1, CHST10, CLSTN2, CNTNAP4, DDX31, DGKZ, DPH6, ESPN, FOXQ1, G3BP2, GOLPH3, HACE1, HMGA2, HTRA1, IL26, LONP2, LY86, MAP4K2, MATR3, MBOAT7, MS4A1, MTA1, NOG, NOLC1, NR4A3, OPCML, OTUB2, PDPK1, PHC3, PLEKHA1, PPARA, PRKACG, PROC, PTPRK, PTPRN2, QRICH2, RAD51C, RASIP1, RBP4, RCC2, RFC1, RFNG, RGS10, RHO, SAP30L, SFPQ, SFRP1, SFRP5, SH3BP5, SKI, SLC12A2, SLC18A2, SLC22A13, SLC6A1, SLC6A3, SNRPA1, SOD1, SOX9, SPINK1, SPOCK1, STMN4, STX16, SYK, SYMPK, SYT4, TAF13, TBP, TMEM67, TNF, TNFAIP3, TNFRSF4, TNFSF8, TNP1, TRAF6, TWSG1, VAMP8, WDR59, WNK2, XK, XPO1, ZBED1, ZFYVE19, ZNF195, ZNF410

Column: mmc5.xlsx-h_all_v2022_1_Hs_symbols-Unnamed_1202
Genes (97): ACVR1, ADAM17, AIMP1, ALX1, ARID1B, ATG5, ATXN7, BARD1, BCL2, BCL6, BPNT2, C1QB, C3AR1, CABP1, CAMP, CASS4, CBLN1, CDC20, CYREN, DGKE, DIXDC1, ECHDC3, FA2H, FIZ1, FOXL2, GOLPH3, GPRC5B, HAND2, HRH4, KBTBD7, KIAA0319, KRTAP4-12, LRRC4, MBD2, MCCC2, MED17, METTL14, METTL18, MMP26, MMRN2, MSMP, MTSS1, NDEL1, NDUFAF2, NKRF, NKX3-2, NUP210L, PIGL, PRKCE, PRODH, PTGES2, PTK7, PTPRM, RAB27A, RAD52, RARRES1, RARS2, RGS12, RHBG, ROBO3, RXRA, SCX, SCYL2, SFRP1, SKIL, SLC15A1, SLC6A2, SLC6A4, SLIT3, SMC3, SNAP29, SNRPB, SNX17, SOS1, SOX10, SPINT1, SPP1, ST6GAL1, STK10, TAP1, TMEM108, TNFAIP6, TNP2, TRIM27, TRPC5, TTYH2, TXN, UGT1A4, USP26, VAMP4, WDR73, WWC2, XRCC2, YWHAE, ZBTB4, ZNF202, ZNF461

Column: mmc5.xlsx-h_all_v2022_1_Hs_symbols-Unnamed_1203
Genes (96): ACE2, ACTN1, AJUBA, AKAP6, AP3B1, ARHGAP44, ARV1, AUNIP, BMP2, BOD1, BTN1A1, C4BPB, CABP1, CAMK2B, CAPRIN2, CASP8, CCAR2, CTNNBL1, CWH43, DAZ3, DGKD, GDF5, GDPD3, ITGB1BP1, KCTD10, KEAP1, LACRT, MAD1L1, MAEL, MAML1, MAPK8IP1, MED26, MOAP1, MRRF, MTA3, MTMR9, NCF1, NHERF2, NPVF, OCLN, ONECUT2, PIGB, POLR3K, PPL, PRAMEF14, PRKCG, PRTN3, PTPRN, PTX3, RAB29, RABL6, RAD1, RAF1, RAG2, REG1A, RFPL1, RGS13, RGS4, RXRB, SCN1A, SEC24D, SEMA6A, SFRP2, SFXN1, SHCBP1, SLC15A2, SLC25A51, SLC39A10, SLC6A3, SLC6A6, SMAP1, SNRPB2, SOX11, SPAG1, SPN, SPTA1, SRSF4, STK11, STX16, TADA2A, TAP2, TIGAR, TLE6, TNFAIP6, TNR, TOP2A, TRPC5, TRPV4, TUBA8, UGT1A1, WNT5B, XRCC3, YWHAG, ZFP14, ZNF205, ZNF556

Column: mmc5.xlsx-h_all_v2022_1_Hs_symbols-Unnamed_1204
Genes (97): ADAM15, AIMP1, AKAP5, AURKC, AZU1, BAX, BCL2, CALR, CAMK1D, CAMK2D, CAPN2, CCNB2, CD9, CDK1, CEP19, CUL7, DAZ2, DDRGK1, ENC1, FMNL1, FXR2, HAMP, IL22RA1, KRTAP1-5, LIN7B, MCOLN1, MED27, MOGAT2, MSRB1, MTDH, NCAPD2, NOD2, NUDT14, NXF3, PIP4K2C, PLA2G6, PREX1, PROP1, PRPF4, PSMF1, PTPRZ1, PURA, RAB17, RALB, RBBP6, REG1B, RFX2, RGS16, RGS8, RHEB, RHOBTB1, ROCK2, RTN4R, RXRG, SCN1B, SCX, SDHAF2, SELENOS, SFXN5, SLC16A1, SLC22A6, SLC6A4, SLC6A7, SLC8A2, SMPD1, SNRPD1, SOCS3, SOX15, SPAST, SPP1, SRC, SRSF5, ST3GAL1, STARD9, STX11, TAF1, TANC1, TBX4, TCF7L2, TMBIM1, TMEM43, TNFRSF17, TNFRSF1B, TOP2B, TPBG, TRMU, TRPS1, TTK, UBE2D1, UGT1A3, USP44, VKORC1, WASF1, YWHAH, ZBTB26, ZNF208, ZNF614

Column: mmc5.xlsx-h_all_v2022_1_Hs_symbols-Unnamed_1205
Genes (100): AACS, ABCC12, ACTA2, ADAM9, ADCK1, ADGRG1, ARSI, ATP10A, AXIN1, BAX, BCL3, BRSK2, C1QC, CAMK2G, CCNE2, CD244, CD36, CFAP410, CHID1, CYP26B1, DPF3, FIG4, GAL3ST1, GRHL3, GRXCR2, H1-10, HAT1, HECW2, IARS2, IFIH1, ITFG2, KL, KRTAP3-1, LGMN, LGR5, LHX5, LITAF, MAGI2, MED7, MRPL47, MRTFA, MTG1, NEUROD4, NHERF4, NOD2, NR4A3, NXF2, ODAM, PAN2, PDLIM4, PHLDA2, PIWIL1, PKP4, PLA2G10, PPARD, PRAMEF1, PRPF3, RAP1B, RB1CC1, RDX, RELA, RFX3, RHOU, RIT2, RNF113A, RORA, RUBCNL, RYK, SCN2A, SCPEP1, SIGLEC1, SLC25A23, SLC39A7, SLC4A7, SLC6A6, SLC6A8, SLC9A1, SNRPD2, SOX12, SPDYE8, SPOCK1, SPTBN1, SRF, SRSF2, SRSF6, ST3GAL2, STX10, STXBP5L, SULT1A1, TAF7, TERF2, TOP3A, TPM1, UBA5, UBE2D3, USP42, YWHAZ, ZNF213, ZNF317, ZNF790

Column: mmc5.xlsx-h_all_v2022_1_Hs_symbols-Unnamed_1206
Genes (99): ACP4, ACVR2B, ATP23, ATP2C2, ATP8B2, AVPI1, AXIN2, BECN1, BOLL, BRAF, C1R, C3, C3AR1, C5, CAAP1, CASK, CDK1, CREBZF, CRIPTO, CROT, CTDP1, DPH7, EEF1E1, ERAP1, FAM3A, FHL5, GALP, GCM1, GMFG, GPHRA, GPR68, H2BC12, HTRA1, IL21, JCAD, KCNAB2, KCNK6, KRTAP3-2, MAN1C1, MAP2K4, MAP3K7, MIER1, NAT8, NOX5, NR4A3, OPA3, PAK5, PALS1, PDF, PPP1CA, PRAMEF2, PRKAG1, PRKD1, PSEN1, PURA, RAP1GDS1, RAP2C, REL, REN, RFX4, RNF26, RP1, RPTOR, SBF2, SCARB1, SCN3A, SELENOK, SENP2, SFRP1, SLC11A1, SLC4A8, SLC6A7, SNAP23, SNAP25, SNRPD3, SORT1, SP1, SPOP, SPP1, SRC, ST3GAL4, ST6GALNAC3, SULT2A1, TGFB1, TRAK2, TXN, UBE2I, UBFD1, USP13, VAPA, WASHC5, WDR1, ZIC3, ZNF135, ZNF214, ZNF254, ZNF487, ZNF703, ZNRF3

Column: mmc5.xlsx-h_all_v2022_1_Hs_symbols-Unnamed_1207
Genes (99): ABCG2, ACSF2, APBA3, AQP12B, ATP10D, AZU1, BAZ1B, BCL6, BMP4, BMPR1A, BNIP1, BRCA1, C5AR1, CARD9, CAV1, CAV3, CCNF, CDC25C, CRIPTO3, CYBC1, DAZ4, EDA2R, EIF2AK2, FAAP24, FZD1, GGNBP2, GNPNAT1, GREM2, GTF2IRD1, H2AC12, HAND2, HHIP, IKBKG, INIP, KGD4, KRTAP9-2, LITAF, MAFB, MAPKAP1, MARS2, MMP20, MPDU1, MPDZ, NHERF1, NR2C2, OSGEPL1, PBK, PF4, PIH1D1, PMPCB, PPARG, PTBP2, PTK6, PTP4A2, QRICH2, RARA, RASA1, RBP3, RELA, RFX5, RNASEH2C, RNF112, RPE65, SCN4A, SCTR, SCYL3, SFRP2, SH3RF1, SHARPIN, SLC6A9, SMO, SNRPE, SNX6, SP2, SPDYE6, SRC, ST8SIA2, SUMO1, SUPV3L1, SV2B, TARBP2, TEAD4, TENT4B, TOMM70, TP53BP1, TRADD, TRIM39, TRIO, TSPO, TSR1, UPF1, ZC3H12A, ZFP36L1, ZNF207, ZNF215, ZNF410, ZNF529, ZNF703, ZNF830
